Paper: PMC11035881
Gene lists read by software from the paper's tables and supplementary files (Rummagene). Names were converted to human gene symbols, whatever the organism studied; row order is not kept.

Column: DataSheet_1.pdf-3-KIF7
Genes (5): LZTR1, MAP2K1, MRAS, NF1, PTPN11
